Source: Rummagene, which extracts columns of genes from supplementary tables. Genes are given as human symbols even where the study used another organism, and not in the table's order.

Genes (5): MMP2, SLPI, SPP1, TFPI, TIMP1
Column: 12014_2017_9158_MOESM1_ESM.docx-2-
Caption: over a broad dynamic range, 5 of the biomarkers (MMP2, OPN, SLPI, TFPI, and TIMP**1**)  Additional file 1. Supplementary Tables S1 - S7

Genes (6): MMP2, SERPINB3, SLPI, SPP1, TFPI, TIMP1
Column: 12014_2017_9158_MOESM1_ESM.docx-3-Additional_file_1_Table_S3_Diagnostic_accuracy_of_candidate_markers_in_the_training_study
Caption: over a broad dynamic range, 5 of the biomarkers (MMP2, OPN, SLPI, TFPI, and TIMP**1**)  Additional file 1. Supplementary Tables S1 - S7

Paper: PMC5498919
